Paper: PMC11730627
Gene lists read by software from the paper's tables and supplementary files (Rummagene). Names were converted to human gene symbols, whatever the organism studied; row order is not kept.

Column: 41467_2024_Article_55706.nxml-Table_2-Unnamed_6
Genes (14): STRN GMNC DPYSL5 EML1 LPAR1 SULF2 ANKS1B NUAK1 GNA12 NAV2 TMEM258 TNIK KANSL1 C16orf95

Column: 41467_2024_55706_MOESM3_ESM.xlsx-S5-Unnamed_34
Genes (19): TMEM258 AGBL5 EML1 ANKS1B LPAR1 GNA12 AMZ1 C16orf95 TNIK KANSL1 GMNC NAV2 ARL17B ABHD1 DPYSL5 CGREF1 SULF2 STRN NUAK1

Column: 41467_2024_55706_MOESM3_ESM.xlsx-S8-Unnamed_13
Genes (36): NAV2 EML1 DPYSL5 TRIOBP ARL17B MAPT TCF23 MAPRE3 TNIK EMILIN1 GALR3 GMNC EIF3L C16orf95 GCAT LPAR1 ANKS1B HEATR5B FADS2 NUAK1 STRN GNA12 TMEM258 ARB2A ABHD1 H1-0 CGREF1 OST4 AMZ1 ANKRD54 SULF2 KHK AGBL5 TMEM214 MICALL1 KANSL1

Column: 41467_2024_55706_MOESM3_ESM.xlsx-S12-Unnamed_4
Genes (43): KHK EML1 VIT GMNC ARL17A AMZ1 GALR3 ARL17B CGREF1 LRRC37A2 HEATR5B MICALL1 SULF2 TNIK MAPT DPYSL5 ABHD1 MAPRE3 GCAT NAV2 FEN1 STRN GNA12 OSTN EIF3L EMILIN1 TRIOBP KANSL1 ANKRD54 LPAR1 ANKS1B TMEM214 NUAK1 OST4 CARD11 FADS2 TMEM258 ARB2A MYRF FADS1 AGBL5 H1-0 TCF23

Column: 41467_2024_55706_MOESM3_ESM.xlsx-S12-Unnamed_5
Genes (44): NUAK1 LPAR1 GCAT STRN ARL17A FEN1 AGBL5 EIF3L MYRF TMEM258 FADS1 TRIOBP ANKS1B DPYSL5 TMEM214 ARL17B ABHD1 VIT NAV2 CARD11 GMNC HEATR5B TCF23 LRRC37A2 EMILIN1 FADS2 AMZ1 EML1 MAPT KHK TNIK NOL12 GNA12 OSTN CGREF1 ARB2A GALR3 ANKRD54 KANSL1 SULF2 MICALL1 H1-0 MAPRE3 OST4

Column: 41467_2024_55706_MOESM3_ESM.xlsx-S13-Unnamed_1
Genes (16): GAS6 GRM5 SERPINA10 TOPAZ1 NIPAL1 GP9 HSCB IGSF6 ARID5B TMEM147 GAD1 AURKC HPS5 SKIDA1 SLC6A13 FER

Column: 41467_2024_55706_MOESM3_ESM.xlsx-S20-Unnamed_6; 41467_2024_55706_MOESM3_ESM.xlsx-S21-Unnamed_6
Genes (15): GNA12 SULF2 ABHD1 STRN C16orf95 NUAK1 DPYSL5 TNIK CGREF1 NAV2 LPAR1 TMEM258 EML1 KANSL1 AMZ1

Column: 41467_2024_55706_MOESM3_ESM.xlsx-S26-Unnamed_9
Genes (60): CRHR1 CACNA1S C16orf95 GMNC NRP1 TMEM258 PTPRD VANGL2 HEY2 AGAP3 MYBPC3 GOLGA6L4 MVB12B HAGHL PITPNM2 NDUFS3 BCL2 KANSL1 BCR CNTNAP4 NUAK1 GRB10 AGBL2 ARL17B ANKS1B MAPT CRB1 LPAR1 MYO18A CCDC78 SIK2 FADS2 SLCO1B1 WWOX TRIOBP FNBP4 ARID1B NAV2 EML1 CIAO3 SPI1 BICD1 OSBPL1A TAB2 PLCL1 ANK3 MCTP2 MEF2C ACBD4 ADAMTSL3 SULF2 STRN GNA12 SLCO1A2 DPYSL5 ANGPT1 ARHGAP20 TNIK RFTN2 CWH43

Column: 41467_2024_55706_MOESM3_ESM.xlsx-S27-Unnamed_11
Genes (57): LPL NUP160 FAM178B ANGPT1 CELF1 GNA12 NSF CACNA2D2 CXXC5 MAPT PSMC3 EMILIN1 UNC13C ALX4 TSEN54 MUSK SLCO1A2 ARHGAP20 ANKS1A PI4KA MEF2C ANK3 ADD3 UTP4 ANTKMT CACNA1S CDK12 CHD6 KANSL1 ACBD4 FADS2 GRB10 AMZ1 HBEGF MVB12B SIK2 LPAR1 GMNC AGBL2 LHFPL2 RFTN2 SLC6A20 CRB1 EFEMP1 C3orf18 ATXN7 PTK2 ARHGEF4 NECTIN2 STRN C16orf95 ARL17B GOLGA6L4 PITPNM2 EML1 PDE11A PPP2R1B

Column: 41467_2024_55706_MOESM3_ESM.xlsx-S30-Unnamed_1
Genes (146): EML1 FADS2 SLC35F6 GTF3C2 ACTR6 PTGR1 RAB10 LRRC37A2 PLA2G6 LBHD1 HEXIM2 FOXL1 TRIM54 SCGB1D4 PREB CGREF1 MICALL1 NRBP1 INCENP CCDC43 UBXN1 MTHFSD QPCT PICK1 TMEM184B GALR3 C22orf23 BAIAP2L2 PRR30 TMEM214 MUSK TMEM184A DBF4B NSF HEXIM1 ADGRF3 ANKS1B CAD CENPA B3GAT3 ABHD1 FADS1 C17orf58 PLEKHM1 NAV2 FEN1 OTOF GJC1 GMNC NUAK1 WNT3 GNA12 VWCE MYRF SH3BP1 EIF2B4 CHST12 MTA2 DAGLA LRRC37A EFTUD2 AGBL5 GCAT E2F8 GFAP ZDHHC13 ARL17B NR2F1 DRC1 SVEP1 UCN OST4 H1-0 HIGD1B EFCAB13 FMNL1 WNT9B PDXP MYL4 EIF3L MAPRE3 SLC5A6 AMZ1 ARL17A STRN DDX17 ATRAID TCF23 DNAJC5G SNX17 SCGB1A1 SLC16A8 FNDC4 SDK1 LRRC37A3 IFT172 DPYSL5 MMADHC CDC42EP1 EML3 DNAAF19 ZNF512 YY1 MAPT CSKMT CYP46A1 FAM187A SOX10 EMILIN1 CRHR1 UQCC3 TMEM258 GTPBP1 KANSL1 MPV17 SLC30A3 DEGS2 NMT1 STH LGALS1 KHK SPPL2C ZNF513 TNIK POLR2F ARB2A FZD2 ARHGAP27 LRRC10B SPATA32 SULF2 MRGPRX2 FADS3 MIEF1 ZCCHC14 KCNK3 TTYH3 LPAR1 FOXC2 HEATR5B IQCE C16orf95 EEF1G SLC4A1AP ANKRD54 TRIOBP

Column: 41467_2024_55706_MOESM3_ESM.xlsx-S30-Unnamed_2
Genes (147): HEATR5B FEN1 IQCE EFTUD2 GCAT EIF2B4 MPV17 ANKRD54 CRHR1 EML1 FADS2 LRRC37A2 ACTR6 KCNK3 EMILIN1 SLC4A1AP GJC1 OST4 CAD PALM2AKAP2 SH3BP1 CDC42EP1 GMNC MTHFSD SVEP1 EML3 PREB GTPBP1 LRRC10B KANSL1 E2F8 NMT1 DBF4B TRIOBP SCGB1A1 ZNF512 MAPRE3 PICK1 KHK FNDC4 UQCC3 CENPA VWCE STH SCGB1D4 NSF ZDHHC13 ABHD1 ARB2A CCDC43 C16orf95 LRRC37A3 EEF1G MIEF1 C17orf58 STRN DEGS2 MMADHC SULF2 AGBL5 NRBP1 CSKMT SLC30A3 WNT3 FAM187A TNIK MTA2 IFT172 PDXP LRRC37A H1-0 UCN NR2F1 SNX17 MAPT ARL17B FADS1 SPPL2C PTGR1 DAGLA NAV2 SOX10 HEXIM2 FZD2 CHST12 YY1 SDK1 DNAAF19 SPATA32 CGREF1 EFCAB13 DNAJC5G TMEM258 GNA12 TMEM184B DDX17 GFAP TRIM54 ARHGAP27 HEXIM1 HIGD1B NOL12 MYL4 RAB10 QPCT SLC35F6 MUSK BAIAP2L2 FADS3 ADGRF3 MICALL1 TMEM214 CYP46A1 SLC16A8 ZCCHC14 TMEM184A POLR2F GALR3 PLA2G6 MYRF ZNF513 SLC5A6 FOXC2 ATRAID MRGPRX2 FMNL1 NUAK1 EIF3L TCF23 OTOF AMZ1 DRC1 LPAR1 DPYSL5 UBXN1 GTF3C2 B3GAT3 ARL17A WNT9B INCENP PRR30 FOXL1 TTYH3 ANKS1B C22orf23 LGALS1 PLEKHM1

Column: 41467_2024_55706_MOESM3_ESM.xlsx-S30-Unnamed_9
Genes (148): DDX17 HEXIM1 ARHGAP27 FAM187A PRR30 MPV17 DNAAF19 NSF SLC16A8 UCN LRRC37A2 KHK NOL12 MTA2 TMEM184B CCDC43 RAB10 ACTR6 SH3BP1 GTF3C2 SULF2 FADS3 SLC4A1AP TRIM54 UBXN1 DPYSL5 CSKMT HIGD1B ANKS1B C16orf95 STH ANKRD54 GTPBP1 PDXP BAIAP2L2 LPAR1 ARB2A INCENP FOXC2 FNDC3A WNT9B GMNC OTOF LRRC10B FADS1 DNAJC5G GJC1 PREB TMEM258 DRC1 TMEM184A PLEKHM1 SDK1 CYP46A1 KCNK3 EIF2B4 PALM2AKAP2 NUAK1 AGBL5 SVEP1 FZD2 ZNF512 WNT3 TTYH3 EML1 ADGRF3 AMZ1 EMILIN1 GCAT TMEM214 HEATR5B CENPA NMT1 MTHFSD CAD B3GAT3 FOXL1 FNDC4 SLC30A3 LRRC37A3 SOX10 IFT172 LRRC37A NR2F1 OST4 H1-0 PLA2G6 YY1 IQCE HEXIM2 C22orf23 MRGPRX2 MAPT EIF3L EFCAB13 C17orf58 KANSL1 STRN ATRAID GNA12 MYRF MYL4 TRIOBP QPCT DBF4B SNX17 FADS2 DAGLA ARL17B ZDHHC13 LGALS1 TCF23 ZNF513 CRHR1 POLR2F FEN1 TNIK CDC42EP1 SLC35F6 SLC5A6 PTGR1 SPATA32 NAV2 VWCE ZCCHC14 EEF1G NRBP1 EML3 GALR3 CGREF1 CHST12 PICK1 ABHD1 MICALL1 FMNL1 E2F8 DEGS2 MIEF1 SCGB1D4 MUSK SCGB1A1 MAPRE3 MMADHC UQCC3 GFAP ARL17A SPPL2C EFTUD2

Column: 41467_2024_55706_MOESM3_ESM.xlsx-S31-Unnamed_1
Genes (39): MAPRE3 TMEM258 HEY2 FADS1 ARL17B AMZ1 MAPT RAPSN LPAR1 CABYR CRHR1 TNIK FEN1 PLEKHM1 ARHGAP27 EMILIN1 ABHD1 ADAMTSL3 PI4KA GSK3A AGBL5 GCAT NAV2 STH DPYSL5 C16orf95 GNA12 RFTN2 KANSL1 TAB2 KHK TRIOBP ANK3 TMEM214 GMNC SPPL2C AGAP3 CGREF1 FADS2

Column: 41467_2024_55706_MOESM3_ESM.xlsx-S31-Unnamed_2
Genes (28): RAPSN GSK3A LPAR1 KANSL1 NAV2 FADS1 ARL17B HEY2 C16orf95 CABYR RFTN2 DPYSL5 EMILIN1 ADAMTSL3 TMEM258 ABHD1 TNIK GMNC TMEM214 AMZ1 NOL12 AGBL5 GNA12 PI4KA AGAP3 TAB2 CGREF1 ANK3

Column: 41467_2024_55706_MOESM3_ESM.xlsx-S32-Supplementary_Data_32_Summary_of_all_genes_N_161_associated_with_the_ALPS-index
Genes (156): NUAK1 AGAP3 ARB2A POLR2F UCN EML1 CHST12 UBXN1 FZD2 NMT1 EIF2B4 DBF4B QPCT OST4 CGREF1 IFT172 WNT3 LGALS1 ZDHHC13 BAIAP2L2 TMEM184B DNAJC5G FEN1 SLC16A8 GTF3C2 TNIK STRN LRRC37A3 GALR3 MRGPRX2 DPYSL5 CABYR SDK1 RAB10 SCGB1A1 ZNF512 AGBL5 SLC5A6 VWCE FAM187A HEXIM2 UQCC3 GTPBP1 NAV2 OTOF SCGB1D4 HEXIM1 SNX17 LRRC10B PLA2G6 MPV17 LRRC37A2 GFAP EFTUD2 GJC1 ZNF513 RAPSN SLC4A1AP KHK SPATA32 C16orf95 ATRAID TRIOBP LRRC37A EEF1G PRR30 MICALL1 DEGS2 TRIM54 KANSL1 TAB2 ABHD1 DNAAF19 KCNK3 ACTR6 FMNL1 C22orf23 ADGRF3 FOXC2 PDXP SPPL2C CSKMT GMNC CCDC43 WNT9B INCENP YY1 TMEM258 EIF3L TCF23 SH3BP1 HEATR5B FNDC4 GCAT IQCE ANK3 E2F8 MTA2 AMZ1 LBHD1 ZCCHC14 NR2F1 SOX10 EML3 DDX17 SULF2 MTHFSD B3GAT3 CAD MUSK MIEF1 PREB RFTN2 PICK1 CENPA C17orf58 FADS2 HIGD1B GSK3A HEY2 FADS3 ANKS1B TMEM214 ADAMTSL3 NSF FADS1 CYP46A1 PTGR1 GNA12 DRC1 MYRF SLC35F6 ARHGAP27 STH EFCAB13 TTYH3 ARL17B PLEKHM1 PI4KA H1-0 EMILIN1 ANKRD54 CDC42EP1 TMEM184A MMADHC SVEP1 LPAR1 MAPT NRBP1 MYL4 CRHR1 SLC30A3 ARL17A MAPRE3 FOXL1 DAGLA

Column: 41467_2024_55706_MOESM3_ESM.xlsx-S32-Unnamed_1
Genes (125): EMILIN1 HEXIM2 DBF4B MMADHC SLC35F6 UBXN1 PDXP ATRAID ANKRD54 ADAMTSL3 H1-0 TTYH3 HIGD1B FAM187A EIF2B4 LRRC37A TMEM214 CAD GALR3 OST4 FZD2 FOXC2 GSK3A SPATA32 ANK3 DDX17 MUSK LRRC10B SVEP1 CCDC43 PREB ZNF513 WNT3 NR2F1 C22orf23 B3GAT3 ARL17A SLC5A6 DRC1 MYRF BAIAP2L2 EFTUD2 DNAJC5G YY1 IFT172 SCGB1A1 RFTN2 SH3BP1 MICALL1 CDC42EP1 CENPA FNDC4 KCNK3 EML3 E2F8 TMEM184A GJC1 EFCAB13 TRIM54 FOXL1 SLC16A8 POLR2F FADS1 INCENP VWCE MPV17 NMT1 HEXIM1 NSF LGALS1 AGAP3 ZDHHC13 TCF23 MYL4 CSKMT GFAP PALM2AKAP2 CHST12 HEATR5B EEF1G CYP46A1 OTOF RAPSN SNX17 SCGB1D4 QPCT PI4KA ADGRF3 FMNL1 PLA2G6 RAB10 PICK1 IQCE MIEF1 SOX10 FADS3 PRR30 DAGLA ZNF512 SLC30A3 TAB2 LRRC37A3 SDK1 HEY2 MTA2 TMEM184B CABYR ARB2A ZCCHC14 NRBP1 C17orf58 EIF3L DNAAF19 LRRC37A2 UQCC3 GTF3C2 DEGS2 MTHFSD MRGPRX2 SLC4A1AP GTPBP1 UCN WNT9B PTGR1 ACTR6

Column: 41467_2024_55706_MOESM3_ESM.xlsx-S37-Supplementary_Data_37_Overview_of_gene-drug_interactions_for_genes_associated_with_ALPS-indexes; 41467_2024_55706_MOESM3_ESM.xlsx-S37-Unnamed_1
Genes (25): YY1 SCGB1A1 ANKS1B PI4KA SOX10 PLA2G6 GALR3 MUSK LGALS1 FEN1 FZD2 PICK1 TNIK KCNK3 GSK3A DAGLA KHK E2F8 LPAR1 MAPT CYP46A1 MYL4 CRHR1 GFAP FOXC2

Column: 41467_2024_55706_MOESM3_ESM.xlsx-S38-Supplementary_Data_38_Overview_of_potentially_druggable_gene-targets; 41467_2024_55706_MOESM3_ESM.xlsx-S38-Unnamed_1
Genes (82): FZD2 PLA2G6 FOXL1 TMEM184B B3GAT3 OST4 AGBL5 GJC1 CGREF1 GNA12 KHK MRGPRX2 TTYH3 ABHD1 NR2F1 WNT3 GALR3 ADGRF3 H1-0 MUSK DBF4B SPPL2C WNT9B ANK3 DEGS2 GTF3C2 PDXP SLC30A3 FADS3 YY1 PTGR1 FADS2 MYRF QPCT UCN CAD SLC5A6 CYP46A1 TCF23 CHST12 SOX10 FEN1 PI4KA MTA2 MPV17 LPAR1 EFTUD2 LGALS1 GSK3A SLC16A8 DDX17 ATRAID FOXC2 ADAMTSL3 MAPT PICK1 DAGLA NRBP1 NMT1 NUAK1 TMEM258 EMILIN1 FADS1 TNIK SULF2 SLC35F6 SCGB1D4 CRHR1 SH3BP1 ARHGAP27 SCGB1A1 E2F8 HEY2 RAB10 TAB2 AMZ1 HEXIM2 GCAT TRIM54 TMEM184A KCNK3 RAPSN
